Paper: PMC9207818
Source: Rummagene, which extracts columns of genes from supplementary tables. Genes are given as human symbols even where the study used another organism, and not in the table's order.

Column: Table1.docx-0-gene
Caption: Click here for additional data file
Genes (8): GPAT4, ACSL1, BCL2, CCND1, GAPDH, FAS, FABP3, SREBF1
